Paper: PMC4322866
Gene lists read by software from the paper's tables and supplementary files (Rummagene). Names were converted to human gene symbols, whatever the organism studied; row order is not kept.

Column: v1.xml-Table_2-Unnamed_6
Genes (5): MUC5AC, SDC1, MUC1, AGRN, L1CAM
